Paper: PMC5927426
Source: Rummagene, which extracts columns of genes from supplementary tables. Genes are given as human symbols even where the study used another organism, and not in the table's order.

Column: pone.0196572.s001.docx-0-Gene_Symbol
Caption: subject to hypoxia, we identified 115 hypoxia-induced differentially expressed genes in young CD34+ EPCs (**S1**)  All genes changed by hypoxia in young but not old EPCs.(DOCX)  Click here for additional data file
Genes (75): RASGRP3 COL5A1 ID2 HSPA1B CRELD1 TMEM91 P2RX4 SLCO2A1 GPX7 PTPRB FLRT2 BTG2 SLC25A37 ADORA2A EFEMP2 SNCAIP MTHFD1L CXCL16 ERO1A TGFBR3 TFRC PFKL PLOD1 LGALS9 NOTCH4 CSRNP1 SLC16A5 FAM124B LYVE1 NOX4 NQO1 DUSP1 NOS3 LMO2 AK1 SYNCRIP LOX SEC11C ZSCAN31 FBLN7 KANK1 RCN3 STC2 PGM1 LFNG TMEM158 BNIP3 LHFPL2 ALDOC PFKP SLC16A3 AIF1L EGLN1 COL4A2 TAGLN PFKFB4 TGFBI SRPX2 LDB2 DPYSL3 STX11 P3H4 NACC2 JUN PGF HYI SESN1 SERPINE1 SQSTM1 ADSS1 ECE1 PRRG1 MALL ODC1 AKR1B1

Column: pone.0196572.s003.docx-0-Gene_Symbol
Caption: hypoxia, we identified 115 hypoxia-induced differentially expressed genes in young CD34+ EPCs (S1 and **S3**)  All genes changed by hypoxia in both young and old EPCs.(DOCX)  Click here for additional data file
Genes (22): EPAS1 ENO2 NDRG1 BHLHE40 ANKRD37 GDF15 VEGFC SPAG4 SLC2A1 EPB41L3 PDIA5 ADM NAV1 FABP4 HMOX1 SPOCK1 SLC2A3 GADD45B HSD17B2 SEMA4B HTRA1 CEBPD

Column: pone.0196572.s002.docx-0-Gene_Symbol
Caption: EPCs (S1 and S3 Tables), 54 hypoxia-induced differentially expressed genes in aged CD34+ EPCs (**S2**)  All genes changed by hypoxia in old but not young EPCs.(DOCX)  Click here for additional data file
Genes (23): POP1 TOMM34 PLIN5 VCAN MSMP FAM107A TFPI2 VLDLR ABCA1 DNASE1L3 GPX1 SDC4 CHST15 ITM2B TIPE3 ERRFI1 LPXN NOL6 ADGRG6 CHD1L SELE DDIT4 APLN
